Paper: PMC4574076
Source: Rummagene, which extracts columns of genes from supplementary tables. Genes are given as human symbols even where the study used another organism, and not in the table's order.

Column: 13072_2015_28_MOESM6_ESM.xlsx-Sheet1-Unnamed_0; 13072_2015_28_MOESM6_ESM.xlsx-Sheet1-Unnamed_12
Genes (15): EGR1 SRF USF1 CEBPB NRF1 JUND USF2 MAX YY1 CREB1 REST SP1 CTCF MAFK RFX5
